Paper: PMC5606074
Gene lists read by software from the paper's tables and supplementary files (Rummagene). Names were converted to human gene symbols, whatever the organism studied; row order is not kept.

Column: 12957_2017_1244_MOESM1_ESM.xlsx-hsa-miR-21-5p-Supplementary_Table_S1_Target_genes_of_key_miRNAs_in_NSCLC
Caption: databases and prediction algorithms. The distribution of target genes is summarized in Additional file **1**  NSCLC miRNA targets. (XLSX 296 kb)
Genes (295): XKR8, CDC25A, TNPO1, MARCHF6, ACVR1C, VTA1, CNTFR, DNAJB14, AGO4, MINDY2, GAB1, GXYLT1, PAN3, ST3GAL6, POM121C, RAVER2, PDZD8, DAZL, SRSF3, CSRNP3, UBR3, BAHD1, MXD1, LRP6, TGFBI, MARCHF5, CNOT8, YOD1, TENT5A, PLEKHA1, PCSK6, SOX7, MSH2, SPRY2, MICALL1, HRK, STAG2, SASH1, PFKM, FHDC1, RTN4, PDZD2, MCAM, TRAPPC8, CCL20, JAG1, NFIA, IL12A, MAPK10, SERP1, RASA1, ATXN3, SOX2, HIPK3, RGS7BP, NIPAL1, EXTL3, KDM7A, GLIS2, TADA2A, DUSP8, MATN2, FBXO28, RSRC2, CCL1, UBE2D3, RHOB, PIKFYVE, STAT3, CD47, ZSWIM6, LEMD3, NEGR1, FGD4, BOLL, COQ10B, CRYBG2, UBN2, PSRC1, RASGRP1, CADM2, TMEM260, ADNP, KBTBD6, TRPM7, ZBTB8A, SOWAHC, MOSMO, VHL, TESK2, ADGRG2, S100A10, COL4A1, SUZ12, PURG, NELL2, ABHD10, TET1, SATB1, LRRC57, DCAF7, RP2, MAP3K1, PCBP2, GLYR1, MSL1, SOCS6, CASKIN1, AP3M1, BMPR2, RPRD1A, KLF6, TGFBR2, MKX, MSX1, PELI1, NTF3, NAA50, ABCD2, DMRTC1B, MRPL49, BNC2, CHIC1, THRB, PURA, PAIP2B, SLC10A7, PPP1R3B, RBM22, OSR1, AGO2, MTMR12, CBX4, LMBR1, XKR6, SLC16A10, PI15, RYBP, EDNRB, SOX5, RSAD2, ARMCX1, POC1B, WNT2B, GRAMD2B, SMAD7, ANKRD46, FBXO11, SESN1, BTG2, GABRB2, NFIB, RAD21, KBTBD7, PANK3, KRIT1, CREBRF, TIMP3, ZNF704, RBPJ, NUDT5, MEIS1, VCL, BCL11B, FRS2, SLC30A10, SKI, CNOT6, KLHL42, ZCCHC3, XKR4, AP5M1, OLR1, PITX2, JPH1, RFFL, RMND5A, KCNK10, NPAS3, SLMAP, IL6ST, VASH2, LANCL1, ALX1, CREBL2, HNRNPK, RPP25, SCML2, CCL22, RASEF, TGFB2, KCNA1, MBLAC2, BCL2, BEST3, ERG, ALX4, RAB22A, PTPN14, MBNL3, NBEA, CPEB3, TMEM170A, EFNA2, FGF18, PURB, HGF, RDX, NECTIN3, FCHO2, ROR1, RBMS3, PBRM1, SNX19, GLCCI1, KLF5, MBNL1, RASA2, SPART, BRWD1, ROBO2, SESTD1, SPRY1, PLD1, WWP1, SRL, ARMC10, AP1AR, KLF3, STK40, ARHGEF12, PPP1R3A, KPNA4, FGF7, ELF2, LCOR, MIA3, ARHGAP24, FAM13A, SKP2, SCRN1, CDK6, PCBP1, PRRG4, EPHA4, DNAJA2, PRKCE, AIF1L, KLHL15, C11orf87, RECK, EGR3, RELCH, IL6R, ASF1A, TNKS, RALGPS2, EIF4EBP2, ZNF367, PHF14, GATAD2B, FASLG, ZFP36L2, SNX29, CCR7, PDCD4, SEMA3A, SLC2A4RG, DCUN1D3, MAP2K3, TAGAP, TIAM1, PIK3R1, SMARCD1, ZBTB47, MPRIP, MICAL2, PLAG1, CD69, ACVR2A, CHD7, MEF2C, ST6GAL1, PPP3CA, GTPBP1, ZNF207, GPC4, AKIRIN1, LIFR, GNG12, EHD1, RNFT1, ESM1, PAG1, BCL7A

Column: 12957_2017_1244_MOESM1_ESM.xlsx-hsa-miR-223-3p-Unnamed_0
Caption: databases and prediction algorithms. The distribution of target genes is summarized in Additional file **1**  NSCLC miRNA targets. (XLSX 296 kb)
Genes (299): NXF1, SIAH1, MYBL1, TMEM178B, SHOX2, MARCHF3, PRDM1, FBXW7, LMO2, CTSV, CSNK1G1, RALGPS2, NFIB, GLIPR1, SLC37A3, ST8SIA3, GRAMD4, ZXDA, NFIC, MBNL3, LRMDA, STIM1, CNDP1, PFN2, UBXN1, FZD4, LELP1, FAM199X, PHF20L1, RNF34, CCT3, SLC24A2, FDX2, RHOB, NF2, TBC1D17, PURB, ZXDC, SPTLC2, RBPJ, SMOC1, DCUN1D3, WDR77, NUCKS1, KAT6A, MAP1B, EPOR, PDE4D, PAX5, TGFBR3, ATP10D, PLEKHA3, CSPG5, VMP1, MSMO1, C18orf54, APOBEC4, PA2G4, SEPTIN8, ACVR2A, TSLIG3A, MMP16, NFASC, SEPTIN6, OPCML, COPS8, NDP, RYBP, RASA1, TMEM47, ZSCAN12, TNNI3K, HHEX, RGS1, ATP7A, SLC26A7, JMY, HMGCS1, USP16, NUP210, NDNF, GPM6B, HSP90B1, SYNCRIP, TENT4B, NAA50, EIF4E3, BRINP3, SECISBP2L, PLCE1, SLC23A2, OTUD4, MYH10, CCNT2, ADCYAP1, DNAJC6, MTSS1, NUTF2, ULK2, POU2F1, CRIM1, RAB8B, PDZD11, RNF145, TAOK3, FBXO28, FBXL4, LYPD6, RASSF4, RUBCN, ZXDB, SCAF8, PHIP, RAP2A, F3, ZZZ3, ATP2B1, KBTBD6, ARMC1, PHF19, ELK4, PURA, SSRP1, ANKRD17, IGF1R, FOXO1, UQCC1, VHL, ZSWIM7, PTBP2, SYAP1, MPZ, GFPT1, RNF4, ANKFY1, INPP4A, TSC22D1, KLF7, ST3GAL1, SOX11, TMC5, PEX16, ZCCHC14, ENPP5, GPR155, SLC8A1, EPSTI1, RERG, SEPTIN4, SCN2A, FBXO8, METAP1, UCP3, KIF4A, ZBTB41, GON7, SRP19, PROKR2, MMP19, AGO3, SGMS2, SPPL2A, SCN1A, LONP2, TXLNG, SLC39A1, SMARCD1, RUBCNL, SDC2, FNBP1L, RCN2, CNOT2, CPEB3, ECT2, SNX24, FGFR2, ZBTB10, KPNA3, LACC1, COPS2, ZFHX3, CEP41, CLSTN1, KLK15, AEBP2, FAT1, USP42, LIF, ATP1B1, GABPB2, SLCO1A2, MAP4, XPR1, ZEB1, GALNT18, PRKCE, BRPF3, WASL, IL6ST, INPP5B, ZC3H6, USP6NL, SCARB1, LRRC19, EYA3, SPRED1, PRKACB, RNF217, PLAGL2, VAMP2, NFIA, NRF1, DENND5B, RPS6KB1, ARMCX1, STK39, ARPC5L, MID1IP1, TMEM64, KANSL1L, SP3, PLEKHH1, RPS15A, PDS5B, DOCK2, NLRP3, CNOT1, TRPV2, ZBTB4, POMP, FAM168A, BRMS1L, TMEM170A, CREBZF, PIK3C2A, SCN3A, RWDD1, SRSF10, FOXO3, TENT5A, WDR62, PKP4, G3BP1, ARPP19, MFSD6, CYTIP, ACSL3, ERC1, ELP4, LHX8, CDK17, ACTRT3, CTNNA2, TBC1D4, ATXN7L1, TSHZ3, MOSPD1, ZNF395, TCERG1, SLC25A32, GTPBP8, SORBS1, SREK1, GNA13, LAYN, MTMR2, FPGT-TNNI3K, ADGRB3, UBE2W, ELF2, DESI2, CBLB, AKAP1, SPATA13, PDE3B, QTMAN, RELCH, ITPR3, SLC4A4, GTSF1, RFTN2, ZFX, TSPAN5, PTS, POLR3E, XKR6, MAFB, RBM20, ARID1A, KLF12, HLF, APC, DNAJB13, MSI2, ERO1B, VAV3, WBP1L, MEF2C, KIAA1755

Column: 12957_2017_1244_MOESM1_ESM.xlsx-hsa-miR-126-3p-Unnamed_0
Caption: databases and prediction algorithms. The distribution of target genes is summarized in Additional file **1**  NSCLC miRNA targets. (XLSX 296 kb)
Genes (26): CAMSAP1, PTPN9, FBXO33, HERPUD1, DIP2C, EGFL7, GBP2, LRP6, PLK2, KANK2, SDC2, CRK, SLC7A5, RGS3, ITGA6, SPRED1, GNA13, TRAF7, AKAP13, EFHD2, SAMD14, PEX5, ADAM9, BAK1, PLXNB2, IRS1

Column: 12957_2017_1244_MOESM1_ESM.xlsx-hsa-miR-133a-3p-Unnamed_0
Caption: databases and prediction algorithms. The distribution of target genes is summarized in Additional file **1**  NSCLC miRNA targets. (XLSX 296 kb)
Genes (299): PPP2R5D, CDKN2AIP, NKX6-3, LASP1, PRRX1, SLC2A12, EMP2, ATP6AP2, PCDHGA1, PGLS, MYCBP2, PCDHGB4, SMARCD1, HMBOX1, PACSIN1, TMEM167A, PCDHGA5, SLC39A7, BCL2L2, HSPA13, RNF44, TTYH3, TPI1, EFEMP1, THRAP3, CYRIA, CELF6, VPS54, RBMX, PPP2CA, PDE6D, SFXN5, PITPNM2, NUMA1, FURIN, SNX18, CLTC, TFAP2A, MINK1, SNX15, ANGPTL4, SYT2, PCDHGA8, FOSL2, KCNMB2, GPR161, TRIM56, ZNF322, HPCAL4, SHISA5, PCDHGA11, FKBP2, GAPVD1, GNAI3, NCKAP5L, TIMM17A, DAAM2, PAX2, NPTXR, NEBL, IP6K1, RAB3IP, DENND11, ZNF385A, MARF1, MPHOSPH9, SECISBP2L, NAGS, VCP, AGRP, SRRM4, MLLT3, PCDHGC4, CLTA, HAPLN1, ADCY6, TFAP2D, RAB11FIP4, PI4K2B, SOX11, SIMC1, YES1, KIAA0040, AKAP9, TPM4, DLGAP3, SNX17, VAMP2, FOXL2, SOCS5, PREX1, CEMIP, BICC1, SGMS2, PRRT2, NECAP2, PTH1R, FRS2, VIRMA, DNM2, LMBR1L, CAND1, SEC61B, STOM, SLC46A1, DOCK8, SLC7A8, SCN1A, STX5, CSF2, NHERF4, SIRAL2, SPPL3, VAV3, CDR2L, CETN3, TBPL1, CTTNBP2, APPL2, CAPN15, AQP1, ELOVL1, TRPM4, NCKIPSD, PAOX, SRSF2, PCDHGC5, OSBPL8, KPNA6, DOLPP1, CSRNP2, PCDHGA2, PCDHGA6, PCDHGA10, PTBP2, TMEM64, FAM117B, ARFIP2, FBXO27, CD300LB, QKI, ZNF280C, STT3A, ELF2, KLHL24, COL5A3, CACUL1, OTX1, FTL, IFNAR1, SNX30, ATOH8, DIP2B, POU6F2, PPP4R3B, RAP2C, KLHL11, ARL6, PCDHGA12, BEST3, KLHDC10, RTL6, ZNF436, TRIQK, CACNG4, FLOT2, TMEM178B, PAPPA, PCDHGB6, MAML3, KLF7, CAMKK2, CDC42, DLST, GZF1, KCTD20, EHD2, DCLRE1A, MYH9, SREK1, CORO1C, GABARAPL1, GPM6A, DAPK2, WASF2, PCDHGB3, SHISA9, SH3GL1, CCSER1, GLI3, SASH1, COL6A3, BCL2L1, PCDHGB7, ODC1, USP6, ANKEF1, CHCHD6, NNAT, NELFA, POU4F1, CMTM6, QPCTL, PCDHGA4, MSN, FAM156A, CNTNAP1, RAB11FIP1, GDNF, PAX7, JDP2, ZC3H10, TGFBR1, PCDHGA9, DNAJB6, RDH12, ABHD15, NIPA1, CBLN2, TMEM184B, NME1, GRM5, FAM13A, SLC50A1, SLC6A1, SYDE1, VAPB, RARB, PAPSS1, KIF3C, GEMIN6, SYNRG, PROX2, PCDHGA3, C12orf43, AKAP10, RCE1, TK2, PLK3, SCN2B, STAM, FAM180A, CERS2, CDYL2, SMPD3, RAB8A, NRIP3, PPP1R9B, TFE3, RCL1, TXLNA, CTBP2, MARCHF9, ZNF462, PCDHGA7, PRDM6, STK3, PFKFB3, ERLIN1, AP1B1, DUSP1, SF3B4, CNN2, PCDHGB2, FGF1, DDX3Y, IL6ST, GPR173, CELF4, FBXL2, ARHGEF2, POLH, TAGLN2, PTBP1, PALD1, CDIP1, TOR2A, MTCL2, EFHD2, AFAP1L2, NAA40, PCDHGC3, P2RX5, SFXN2, MECOM, CCDC117, LHX5, PCDHGB1, KMT5A, HROB, ENPEP, VAT1, YPEL2, AZIN1, TRAM2, RBBP4, KAT2A, G6PD, FBXL20

Column: 12957_2017_1244_MOESM1_ESM.xlsx-hsa-miR-140-5p-Unnamed_0
Caption: databases and prediction algorithms. The distribution of target genes is summarized in Additional file **1**  NSCLC miRNA targets. (XLSX 296 kb)
Genes (293): RLIM, BAG2, PPP1R9A, GPR161, IMPG1, NDRG3, SP4, TSPAN12, EAF1, SYS1, DPYSL2, HEG1, NAA20, PALM2AKAP2, MNS1, PITX2, ARHGAP19, RIC1, SMARCC2, TMOD2, PABPC1L2A, CCDC85C, JMJD7-PLA2G4B, PHF6, ANKFY1, PEDS1, SLC2A1, ATOSA, NPL, TMEM98, LAMC1, VCPIP1, EIF4G2, AKIRIN2, YES1, GUCD1, FXR1, LSM14B, RIC8B, SIAH1, UBE2V1, HAND2, GPR85, SMOC2, SEC22C, ROR1, NT5C1A, GIT1, UBXN7, TTK, OSTM1, GNG12, STOX2, NUMBL, HNRNPH3, CDH11, CAMK2N1, TRIO, FLRT2, ATP11A, PAX9, TBC1D12, FUT1, CALU, TSC22D2, ADAM9, WNT9A, TMEM168, PRRG1, REST, MIPOL1, IFFO2, MOB3A, RNF19A, CCNYL1, CTTNBP2, SLC39A9, WDFY3, PPTC7, BACH1, IGFBP5, FEN1, ANKRD12, SRCAP, PPP1R12A, PIN1, FCHO2, ABRAXAS2, PEDS1-UBE2V1, MAGI2, SLC44A2, SATB2, ZNF800, BMP2K, DPP10, ERBIN, SCRN1, MSMP, CORO2A, SLC6A6, IPO7, SEL1L, SNX12, PDGFRA, DNAJB4, LMAN1, KIF1B, EGR2, CERCAM, PTP4A3, DTNA, RASSF2, KCND3, ADAM10, AARS1, ERLEC1, TGFBR1, FES, PARD6B, CDK17, CADM3, EEIG1, STK3, SPRED1, MYO10, TEAD1, GPD1L, WASF1, ENTPD5, NFE2L2, HDGFL3, TMEM50A, BCL2L1, LCOR, SNX2, RAP2B, STRADB, FBN1, MOB1B, KATNBL1, ZDHHC20, ANO6, TTYH2, SULF1, RFX7, RNF169, GPRIN3, LAMP2, NFYA, PROX2, CELF2, ZHX1, RAB11A, KLK10, YWHAG, TULP4, CAPN1, GALNT16, RGMB, DENND2B, KAT2B, YOD1, LRP4, LMNB1, ZBTB41, TPCN1, SLAIN1, JAG1, NAALADL2, WNK4, RPS6KA6, NCSTN, PDE7A, VEZF1, ERBB4, SHROOM3, HEY1, ERC2, MLIP, WEE1, DNM3, TLR4, TTYH3, SLMAP, PPARGC1A, DYNC1LI2, KLF6, GLRX5, TMEM218, PHACTR2, AP2B1, ANKRD52, FYCO1, CELF1, SPRY1, HS2ST1, ZBTB7A, EIF2AK2, MMD, NCKAP1, BAZ2B, C6orf47, SLC30A5, AMER2, AFTPH, PFN2, LRAT, FECH, POGK, EPB41L2, PPP1CC, TAF9B, FOXP2, PABPC1L2B, ELAVL2, TMEM123, KLF9, MED13, CAND1, NUCKS1, MARK1, RALA, MINPP1, PTBP3, NCOA1, AMER1, WBP1L, NLK, CEP63, ZNF827, HDAC7, BCL2L2, STC2, TMEM115, RFFL, MICAL3, KBTBD2, HMBOX1, ZBTB10, VEGFA, KLHL5, C1R, LHX2, FOXN2, HSPA4L, ADAMTS5, TPGS2, SULF2, RAN, TOP2B, MTSS1, FBXO45, MIER3, LHX9, ACSL6, PSRC1, NOG, ARL15, RAP1B, CTSV, RAB10, HSPA13, MATR3, PGP, MECOM, DOK4, LHFPL2, LYSMD3, UST, TSSK2, SLC41A2, ADGRL2, MYCBP2, NCS1, PLD2, SOX4, SORCS1, TIMM23, CREB3L1, TMEM260, RABIF, GLI3, SLC71A1, OGT, FKBP4, OTULINL, SNX27, FGF9, BMP2, SBF1, TRMT61B, ABCA1, UBR5

Column: 12957_2017_1244_MOESM1_ESM.xlsx-hsa-miR-143-5p-Unnamed_0
Caption: databases and prediction algorithms. The distribution of target genes is summarized in Additional file **1**  NSCLC miRNA targets. (XLSX 296 kb)
Genes (275): ZFP36L1, TMEM54, HMGA2, DDX24, NFKBIA, CTRL, TMEM45B, GABRB1, GLRA2, ULBP3, HMHB1, PLCD4, GDPD5, KDM2A, NARS2, DOK6, SLC35E3, AASDHPPT, CYP2C8, TMPRSS5, TAC4, ZNF74, ZNF616, TLR7, ACBD7, HSF4, LEFTY1, SNTN, CRYBG3, PTHLH, MTFR1, SSR4, BMPR1A, ERP27, SMDT1, SNX3, PNRC2, EID1, THY1, C5orf24, RASD1, STMN1, LRP1B, GAPVD1, ADRB1, CASK, COXFA4L3, RAB12, KCNE5, CYP20A1, RGS7, ABHD10, LAPTM4A, SLC35D3, MTMR7, RAB37, MIEN1, XG, HYCC1, MRPL9, BOD1L2, SLC35G1, CSGALNACT2, SCRG1, ESRRG, ZNF98, CDK14, VWC2L, ZFP36L2, LSM4, NOL12, CTCFL, FHL5, PSG3, HOXA6, NXPE1, FMR1, SLC6A5, FRK, MAP4K5, MYLIP, KRTAP20-4, MEIS2, LRCH1, EMC2, POFUT4, DDX56, NOL4, BSPRY, C2orf80, MOB1B, MRAS, MTURN, NPNT, HSFX1, TTC38, RNF146, IFT27, ISL1, PPP2CA, ZBTB14, MFSD1, H3C7, TMCC1, FCAR, TTC4, GSDME, JDP2, SLC68A1, RAPGEF6, ADGRL4, RFLNB, ADTRP, SLC6A20, SLC36A1, H2BW1, TFDP1, PTPMT1, C22orf39, DNAH12, CD244, AIFM1, SLC23A3, HAS3, BTG4, CLEC14A, AGTR1, HIF1A, CFAP107, KCNRG, PLEKHA1, EOGT, SPTBN1, CEACAM5, FAM111B, FAM81A, JPT1, ZFAND5, C1GALT1, MAP3K11, ZNF626, PLN, WBP11, ELAVL4, ARID4B, AAGAB, ZDHHC6, ACSM1, DNTTIP1, HBS1L, TYSND1, TESC, ZHX1, PRKX, MIER3, CARD14, PEA15, RRS1, PPL, PHGDH, TMOD3, SMYD2, IL13RA1, ZBTB18, KBTBD2, TRAM1L1, MC2R, CNN2, HSFX2, TEAD1, SGCZ, STRN, C8orf58, PABPC1L2A, PLA1A, SKIDA1, RBCK1, ANKRD11, NDUFAF3, TMEM37, HABP4, VSNL1, ZNF773, SLC49A4, MBL2, CASP8, ZNF549, LY9, ASB6, KLHDC8A, IKZF2, BOD1, ZNF780B, TCTA, GPCPD1, ZNF367, CISH, GDAP2, FXYD2, PABPC1L2B, MTRFR, MT1M, NT5C1A, ASIC2, AKAP4, RHOQ, IVD, KCNV1, ZNF772, FERRY3, TPPP, TMEM218, MESD, CLCN2, AKAP19, PPP3R1, SHQ1, WASHC4, CDC37L1, CCL5, TSEN2, TTC9C, PBOV1, SLC25A34, ZNF347, NPLOC4, CRACDL, USP14, KMO, DPP4, PIDD1, ANKFY1, NAA11, SIAH3, ECEL1, MARVELD3, SPATS1, TP53AIP1, GLRX5, MT1A, FABP3, POLR3D, ZNF117, ANK2, FGF1, RSRP1, ZNF85, ORMDL1, FYB2, MMD, TAX1BP1, KDM3A, ST3GAL5, PTTG1IP, KCNJ2, ALAD, CITED2, PDX1, GOLGA6L2, APOL4, ADAMTS8, ULBP1, NUAK1, NELL2, ADGRF4, ALDH3B2, PLA2G4C, CHRNB3, CA12, ARPP21, TMEM214, GLCE, CBY3, SLC24A5, LRRC14B

Column: 12957_2017_1244_MOESM1_ESM.xlsx-hsa-miR-145-5p-Unnamed_0
Caption: databases and prediction algorithms. The distribution of target genes is summarized in Additional file **1**  NSCLC miRNA targets. (XLSX 296 kb)
Genes (297): PBX3, UBALD2, POTEG, EXOC2, TPM4, POTEM, HS6ST1, KCNJ6, CLINT1, LOX, EBF3, CAV2, ARHGAP24, ARHGAP6, LPIN2, KIF21A, FBXL3, GCLM, FLI1, CCDC73, TGFBR2, MTF1, CAMSAP2, NECTIN3, ADAMTS5, SMAD3, SPATS2, CIRBP, PODXL, KCNMB4, DRG1, TFRC, MDFIC, FGF5, SLC25A25, ELMO1, ATP6V0B, FMNL2, DYRK1A, ARPC5, PPP4R2, CACHD1, YTHDF2, APPL1, PCSK5, MBD2, SLC7A8, CCDC107, HOXA5, EFNA1, ELF2, DLG4, DRGX, GMFB, TMOD3, BACH2, SERPINE1, FNDC3B, ZNF436, UXS1, ANKRD28, PTGFR, DERL2, DAW1, CDCA3, GGT7, EPB41L5, CSRNP2, CRISPLD2, VASN, FSCN1, ECHDC1, SPSB4, UNC119B, ACTB, HOMER2, CHP1, TBPL1, MRPL17, UBXN4, CCZ1, SERGEF, ZFYVE9, DAGLA, KLF5, ENHO, SCAMP3, NET1, GLIS3, YES1, NSUN4, CTNNBIP1, RASA1, CD40, TTC4, RLIM, STAM, CCDC25, ERN1, TGFB2, DUSP6, INO80, MPLKIP, CACNA1D, RNF170, PRKX, SNX24, TRIM44, TBC1D15, EIF4EBP2, FKBP3, PLCL2, ACVR1B, GABARAPL2, SSBP3, GTPBP8, HTR2A, STC1, TENT2, SNX8, CBFB, AKAP9, FBXO28, PSAT1, STMP1, PRPSAP2, ABCE1, ZBTB33, FAM135A, C5orf15, SNX15, CASTOR2, OS9, PGD, ATF1, PGM3, KIF3A, TSPAN6, CCZ1B, NAA50, RTKN, SEMA3A, EXOC8, NEDD9, DENND4B, LDLRAD3, TRIM2, GPR137C, PLCE1, EYA4, ABHD17C, MTX3, STK38L, GRB10, UBA6, PAN2, IGSF5, BLOC1S2, ABCA1, THUMPD3, NUDT4, SP9, BIRC2, CCNL1, UBE2V1, KCNA4, ALKBH1, ANGPT2, OTOR, CASZ1, PDCD4, JPH1, BCR, OSBPL1A, ACTR3, MYO5A, EPB41L4A, SOX9, HHEX, TMOD1, SEMA6A, ERG, NTN4, YTHDC1, EFNA3, CRKL, ITGB8, NDFIP2, MPZL2, EPS15, RAB5C, IPMK, DACH1, KLHL18, MEST, TPM3, MRGBP, DYNLT5, ABRACL, ERLIN1, MOCS2, CSTF3, CCN1, XRN1, DST, ATXN2, RBM3, HECW2, SLITRK4, SNTB2, GLIS1, TMEM178A, TPT1, PPP3CA, SRGAP2, CAMK2D, SMAD5, SLC25A30, ABHD17B, ARF6, TAGLN2, FOXO1, APH1A, CABP1, BLOC1S6, RASA2, HLTF, SWAP70, RPS6KA6, AP3S1, ERMP1, H2AX, ERF, CFTR, NR4A2, PALS1, PXN, MAGI2, GFRA1, SLITRK6, SAMD5, MYL12A, H2BC18, ARL6IP5, PLA2G4A, CITED2, U2AF2, ESCO2, CABLES1, SNX27, G3BP1, AGFG1, KLF14, NUAK1, ARL11, TNFRSF11B, ACTG1, MAP3K1, ZNF521, BTG1, ARL5B, GJB7, CCDC62, SMIM15, PHRF1, MBTD1, SRSF10, SPOP, RGS7, SOCS7, KATNBL1, HELLS, ZNF451, BRCC3, CISD2, SLC49A3, AARS1, HSPBAP1, SKP1, REV3L, HTATSF1, AP2B1, GALNT1, FUT9, ADPGK, BRI3BP, ADD3, ST6GALNAC3, PCBP2, SELENOI, HTR1F, MRTFB, PAQR9, SRGAP1, BTF3L4, DAB2, ADAM17

Column: 12957_2017_1244_MOESM1_ESM.xlsx-hsa-miR-30a-5p-Unnamed_0
Caption: databases and prediction algorithms. The distribution of target genes is summarized in Additional file **1**  NSCLC miRNA targets. (XLSX 296 kb)
Genes (298): ADAM9, OVOL1, ELAVL2, SLC35A5, SEPTIN7, CHD1, DNAJC13, KLHL20, SNX16, IDH1, FRZB, CBFB, DOCK7, CAT, MEX3B, GMNC, CYP24A1, LMBR1L, FAM81A, CCDC117, B3GNT5, ZDHHC20, ZBTB41, MICAL1, PTP4A1, EFR3A, R3HDM1, KXD1, SRSF7, PBRM1, RAB32, EVX2, PPP1R2, GOLGA6A, RUNX2, LIN28A, ZBTB11, CPNE8, ERG, LHX8, MAP3K2, GABRB1, NRXN3, PHETA1, ACTR3C, SLC35F3, TMEM170B, FZD3, NECAP1, DESI2, SLC5A11, PAAF1, PPP1R18, FOXG1, MYBL2, CAPZA1, CAMK2D, WDR82, GALNT7, GNAI2, RRAD, UBE2F, RORA, PFN2, PCGF3, ZFAND5, USP48, GLCCI1, SRSF10, CCNE2, RAB27B, PTPN13, RARB, DNAH17, TEPSIN, DOC2A, ANKRA2, PPIL3, HOXB8, DLGAP2, FOXD1, B4GALT6, GCLC, KLF10, TMEM121, MIER3, SLC7A10, PDE7A, SNAI1, FOSL2, RASA1, LRRC17, RAP1B, ARL4A, TTLL7, FAP, FRMD6, OXR1, RGS17, CSAD, CCDC178, JDP2, STOX2, COL25A1, YOD1, PIGA, EDNRA, PGCKA1, LIN28B, ANKRD17, TRAPPC14, CDC37L1, MSANTD4, PRDM1, WNK3, CCDC71L, ASB3, FAM133A, ATG5, PRRG1, RABGAP1L, RASD1, OMG, SLC35F4, PRPF40A, DNAJC25, STX2, GALNT1, COL13A1, EED, SCN2A, S100PBP, SOCS1, RAB38, RFX6, CYRIA, RHEBL1, ITGA8, ZNF711, UCP3, CALCR, GAN, SLC35B4, TMEFF1, MSANTD3-TMEFF1, FOXB1, ZPBP2, UBE2V2, SNX10, E2F7, ORC2, SPATS2L, ZNRF1, YAF2, IRX4, RAD23B, CARF, TMEM181, BDP1, VAT1L, CHST2, SDAD1, KLF9, CSNK1A1, NFIB, PPP3CA, HLX, CCNT2, UBE2J1, SMAD1, LGI1, ELMOD2, TWF1, GATM, CCDC43, LRRC8D, TMEM87A, CFDP1, SMAP1, ADAMTS3, KLHL28, CTHRC1, SOS1, FBXO45, PPID, PGM1, MTDH, DCUN1D3, PPARGC1A, DNAJC25-GNG10, SYNGR3, TVP23B, BECN1, VKORC1L1, ELOVL5, SAP30, LIN7C, NDEL1, RAPGEF4, ZCCHC2, PLAGL2, FKBP3, REEP3, PGM3, MBNL1, YPEL5, MKRN3, RARG, ATP8A1, GPR75-ASB3, LHX9, INO80D, CALB2, DOLPP1, SOCS3, YBX1, TIA1, ITGA6, TTPA, REV1, RPRD1A, ANO4, NR4A2, COL9A3, RAB15, NHLH2, CAMK2N1, TNRC6A, PCLAF, SLC35F1, GNAQ, TCIM, MZT1, IP6K3, PEX5L, MMD, PPARGC1B, GSKIP, MINPP1, DCBLD1, TRPM3, GNG10, RAP2C, CBX3, ADRA2A, BRD10, CELSR3, ZNF608, YTHDC1, TRIM23, EXTL2, DLGAP1, HOXA1, C9orf72, ACTC1, AP3S1, LONRF1, UBE2I, FAM43A, NEDD4, LRMDA, RAB3D, STIM2, CYYR1, CALU, TMCC1, PABPC1L2A, WDR44, GNA13, SCN9A, PIP4K2A, SNX18, LRFN2, TFDP1, EML1, YPEL2, FAM13C, DCUN1D1, STAC, USP45, IL1RAPL2, LHX1, SOCS6, SEC23A, VIM, ADAM12, TMEM229A, DBF4, RTCB, FAM91A1, AVEN, CEP76, CARS1, AP4E1, TASP1, PABPC1L2B, GNPDA1, TENT2

Column: 12957_2017_1244_MOESM1_ESM.xlsx-hsa-miR-30d-3p-Unnamed_0
Caption: databases and prediction algorithms. The distribution of target genes is summarized in Additional file **1**  NSCLC miRNA targets. (XLSX 296 kb)
Genes (275): ITGB8, PSMD10, PTEN, ELAPOR2, TPK1, SDHAF2, DCTN4, SH3GLB1, CALM1, EIF1, GTPBP4, CMKLR2, HMGN4, SCAF4, APC, NUDT9, TRIM60, CAMK2G, DLX5, DEUP1, ZNF486, ACYP2, CEP170, IGSF6, GREM1, PHACTR2, CLEC12A, YTHDF3, C1GALT1, PRELID3B, PAGE2B, HNF4G, HIRA, C2orf66, CALCA, CT47A12, HIPK1, CPA6, RAB3IP, CDKN1B, ZNF267, SH2D3A, TMPRSS11D, IKBIP, YPEL5, RPGR, NOX3, TP53RK, TOMM20, CNOT8, CUL5, CCDC74B, MOSPD2, USP37, BDNF, ID1, ZNF257, DNAJB4, BMX, HSDL1, MCCC2, CYP7A1, SLC24A5, ARF6, C9orf153, RAB39B, ARMC1, MAP10, SST, GPRASP2, FA2H, KHDRBS2, CCDC73, RDH14, HS3ST1, COXFA4, SS18, IARS2, WFDC8, PLAC8, TNIK, ZP1, C11orf65, RBM45, CLDN14, DCPH1, CHRM2, HOMER2, CFAP126, GFPT1, SLN, CPNE4, CTNNA3, ICOS, ANKRD49, RNF6, ZNF782, TNFSF13B, CCL7, ZNHIT6, AKT3, CT55, RYR3, ZNF750, BPGM, ZBTB38, ISL1, CD200R1, PAGE4, CALCB, BRD8, TMEM100, LRRIQ4, CCDC112, SLC25A33, RAB11A, RALA, RGS7BP, ADA, SETDB2, NAV3, PEX5L, RBM7, LTF, PGAP3, MEOX2, CCDC126, SNAI2, CCDC74A, CEP19, GNPNAT1, CDC14A, JCHAIN, MAGOHB, CLASP2, SHLD2, PRSS55, PAGE5, IFT20, COCH, DNAJC2, GPC5, TEX9, SIAH1, ARMCX2, CT47A5, CFAP74, MRPL57, NPY2R, H4C5, CAPNS2, PMEL, DNAJB14, LYRM2, ARPC1A, SPMIP9, ATRX, RAB33B, USP6NL, PDE5A, SIGLEC12, FBLN7, UQCR11, TADA1, FIRRM, DAW1, ERI1, GPR135, CXCL11, ATG12, LAP3, PSIP1, YEATS4, DST, UNC13C, AGBL3, GNPDA2, ZNF24, RETREG1, GOLM1, PHLDA1, HACD3, MEAF6, BEND6, IL1B, ERG28, HS3ST5, EPCIP, NDC1, MTHFD1L, MS4A12, PCNP, HOXB7, B3GNT5, EPS8, RAB28, RTP4, PRNP, CCNT2, SMIM30, PANK3, EOGT, UNG, DHFR2, THOC2, SAPCD1, IL33, APOL3, UBE2G1, TMEM106B, ZNF138, NAP1L3, GTF2H3, DGCR6, DNAI4, ZNF22, RANBP3L, CTXN2, AGPAT1, MTAP, RPAP3, AZI2, MRPL16, C3orf38, TGFA, FLACC1, IQCJ, PAGE2, CT47A1, MIMS2, SMCO3, EGR1, PPP1R9A, CRYBB1, GJB6, CEP152, SLC35F3, GPR137C, CHRM3, ELL3, PIN4, AASDHPPT, NUP42, STAU1, RO60, PTS, SERBP1, SH3D19, FGF5, B9D1, C20orf202, COLEC12, UBE2K, ZNF239, CHCHD3, PRLR, ERGIC2, MAP1LC3B, OR2L13, ITGA1, HLA-B, TTC33, PDK1, GLT8D2, WDR44, TMEM87A, APOBEC3A, INIP, RFK, CNPY2, INTS14, CCDC18, ANXA1, MTARC1, SBNO1

Column: 12957_2017_1244_MOESM1_ESM.xlsx-hsa-miR-328-3p-Unnamed_0
Caption: databases and prediction algorithms. The distribution of target genes is summarized in Additional file **1**  NSCLC miRNA targets. (XLSX 296 kb)
Genes (199): CTIF, TP73, KIAA1549, ZNF436, EBF4, EEF1AKMT3, GBA1, CBX8, TSC1, LSM14B, HIF1AN, TMEM229A, UBFD1, MFSD2A, WDTC1, RS1, CTNNBIP1, C1orf226, USP8, PIM1, ITGA5, SPECC1L, H4C4, TGFB2, RNF152, ARPP19, FMNL3, KIF2A, PEF1, CA3, SF1, GRIN2B, PTEN, LIMD1, STT3A, DNAJC18, NIT1, PARP16, RSBN1L, PGM2, RAB3C, ACSS2, DUSP16, EPHA10, ZNF697, GBX2, NUFIP2, FOXS1, LPP, SHISA6, FGD1, PRDM16, HEYL, CPT1A, PADI2, NOL4L, LEPROTL1, DDI2, FUBP1, RPP14, LYVE1, LGR4, NR3C1, ESRRA, TMEM64, CNIH4, MBNL3, PLEKHA6, SNX21, SORL1, SLC8A1, MMP16, LHFPL2, ETV6, RAD23B, DNAJB14, PLEKHG3, ESRP1, SLC30A8, NHSL2, ASIC1, MN1, MTCL2, DERL2, YWHAZ, MECP2, SHISA5, CTNS, IFT56, TOX4, GRAMD1B, KAT6B, EDARADD, USP37, GSG1L, SLITRK3, CELSR2, QTMAN, CHST7, SHKBP1, PTPRU, H2AX, H4C13, ERMP1, PPIP5K1, JADE2, ATOSB, HPCAL4, SCN2B, AP5M1, XKR7, RWDD2B, HDIP1, DYNLL2, TRAPPC6B, FAXDC2, HAP1, MPV17, EIF4EBP1, SLC27A4, DYNC1I1, RPS9, NXPH3, NRIP1, SUSD6, PIGA, SIX1, POLR3H, SDK2, RPS3, LRRC75A, RAP1GAP2, CREB1, RGL2, CACNG2, RGP1, DRGX, RBM8A, MAN1C1, MPI, TCF7L2, CHTF8, WASF2, FAM199X, ARHGEF17, NRG2, SNRK, PLA2G12A, ITGA9, LNX2, NPFFR1, NEBL, ZNF280B, ATPAF1, ZC3H12B, LMOD1, CNOT2, SOX11, CHP2, MIB1, TRIM71, TMEM248, PODNL1, NF2, TRIR, MAP3K9, ADNP, CCDC88A, HM13, SLC7A6, ZNF618, HIC1, ARL6IP1, AGO1, FKBP15, GOSR1, SRSF9, ZNF423, NKPD1, ANKRD40, EN2, PTPRF, SMC1A, RANBP10, KLHL42, MICALL1, KIAA1614, SLC2A1, RBP2, ESCO1, TMEM132B, EPB41L1, ANKFY1, MXI1, TESK2, PTPN9, FOXO4, ULK2, PPP2R5D

Column: 12957_2017_1244_MOESM1_ESM.xlsx-hsa-miR-451-Unnamed_0
Caption: databases and prediction algorithms. The distribution of target genes is summarized in Additional file **1**  NSCLC miRNA targets. (XLSX 296 kb)
Genes (27): ATF2, DBNL, PRICKLE2, CDKN2D, PMM2, GATAD2B, TBX1, AEBP2, FBXO33, MIF, VPS18, PRR12, YWHAZ, SAMD4B, BTBD9, VAPA, TSC1, PSMD11, S1PR2, CAB39, MEF2D, OSR1, SZRD1, PSMB8, GK, TRIM66, EMSY

Column: 12957_2017_1244_MOESM2_ESM.xlsx-Up_gene-Unnamed_0
Caption: and compared the difference of transcription factors between up- and downregulated miRNAs (Additional file **2**)  TF list of miRNA targets. (XLSX 33 kb)
Genes (62): STAT3, TGFBI, EPOR, MYH10, MAP4, RHOB, TIAM1, FGF18, VHL, SPART, PIK3R1, BCL2, CBLB, LANCL1, CCL20, CD69, HSP90B1, SHOX2, SATB1, ADGRG2, MSH2, HGF, RECK, TSC22D1, SCARB1, RPS15A, F3, CDC25A, SMAD7, IGF1R, CDK6, PCSK6, TNPO1, LMO2, BTG2, MYBL1, SKP2, MSX1, PFKM, MXD1, TIMP3, SPRY2, FASLG, ZXDB, COL4A1, MCAM, SESN1, PAX5, S100A10, SERP1, EDNRB, HMGCS1, MPZ, KPNA3, POU2F1, SP3, NFIC, CTNNA2, THRB, SOX2, CCT3, MEF2C

Column: 12957_2017_1244_MOESM2_ESM.xlsx-Up_gene-Unnamed_1
Caption: and compared the difference of transcription factors between up- and downregulated miRNAs (Additional file **2**)  TF list of miRNA targets. (XLSX 33 kb)
Genes (83): CEBPA, SPI1, EGR3, CREBBP, NR5A1, SOX2, SIX3, USF1, JUND, NFYA, FOS, ETS1, PAX1, SREBF2, SMAD2, GATA1, TP53, CEBPB, EBF1, SMAD3, E2F3, SOX10, ATF1, SMAD1, SP1, RXRA, SREBF1, NFKB1, NOTCH1, HIF1A, POU2F2, MITF, SMAD4, E2F2, MYC, FOXH1, POU1F1, RELA, WT1, E2F1, GLI2, CREB1, EGR2, FOXO3, ESR1, FOXO1, HBP1, POU3F1, RBPJ, TCF7, BRCA1, CDKN1A, LEF1, E2F4, USF2, ELK1, JUN, MYB, STAT5B, RARA, FLI1, TFAP2A, MYBL1, PAX6, CTNNB1, OLIG1, POU5F1, STAT5A, STAT3, ATF6, PAX2, ARX, YY1, PPARG, TCF7L2, ATF2, SP3, SMAD6, EGR1, GLI1, REL, NFIA, ATF3

Column: 12957_2017_1244_MOESM2_ESM.xlsx-Down_gene-Unnamed_0
Caption: and compared the difference of transcription factors between up- and downregulated miRNAs (Additional file **2**)  TF list of miRNA targets. (XLSX 33 kb)
Genes (232): ADD3, H2AX, CBX3, FMR1, TFAP2A, BDNF, NME1, CCN1, ITGA6, IFNAR1, CASP8, JCHAIN, FOXD1, EPB41L4A, HOXA5, ZFP36L1, SNAI2, PPP2CA, ID1, AKAP4, MCCC2, ATP8A1, NEDD9, FSCN1, FGF9, CCL5, NPY2R, EBF3, PDE6D, ARL4A, RBP2, NPNT, HYCC1, DST, FRK, RPS9, SLC2A1, CNN2, ACTB, CA3, TPI1, PTGFR, PSMB8, RBM8A, VEGFA, HAND2, GOSR1, DUSP1, CALCA, GALNT1, COL13A1, CEACAM5, FES, ATG12, TMOD1, SNAI1, NCOA1, SP4, SLC7A8, UNG, SST, STOM, EFNA1, MSN, PAX2, VAPA, CDKN2D, RARG, VIM, ISL1, VCP, ZHX1, DUSP6, RUNX2, ITGA1, IGFBP5, BAK1, EIF4G2, GATM, IRS1, MYH9, CAT, EGR1, NR3C1, ANGPT2, FTL, CABLES1, GLCE, CSF2, FEN1, CFDP1, MYBL2, GRB10, CYP7A1, DLX5, HEY1, ETV6, TGFBR1, NFE2L2, STMN1, FKBP4, PAPSS1, ACTC1, PPID, SLITRK6, CAPZA1, PRRX1, COL6A3, ELOVL5, OVOL1, GCLC, TGFA, CITED2, BMP2, CFTR, TOMM20, AKAP13, GBA1, FECH, ANGPTL4, HMGA2, MIF, FURIN, LOX, TTPA, UBE2I, ACTG1, PTH1R, FGF5, EGR2, RBBP4, RAN, CYP24A1, CALCR, SERPINE1, FUBP1, CISH, LTF, EIF2AK2, BCL2L1, ADA, SLC39A7, CDC14A, ADRB1, BAG2, SMOC2, FZD3, PFKFB3, HERPUD1, PHLDA1, ENHO, EN2, MT1A, EFEMP1, CARS1, DAPK2, AQP1, SMAD1, KLK10, PTEN, MC2R, FKBP2, NR4A2, TP73, FABP3, MEOX2, HOXA1, ARFIP2, GLI3, THRAP3, ATP6V0B, PIM1, TNFSF13B, THY1, OGT, FA2H, PDGFRA, TNFRSF11B, PTHLH, CD40, GDNF, FLI1, TFRC, GCLM, CALM1, ITGA5, COXFA4, HIF1A, HOXB7, DPP4, BACH1, ICOS, FBN1, FUT1, SLC6A6, DAB2, BCL2L2, MTAP, ABCA1, GBP2, APH1A, SOCS3, SEL1L, NFYA, GNAI2, SH3GLB1, ODC1, TPT1, ACTR3, ATF2, MAP4K5, RAB11A, BTG1, PRLR, LPIN2, NFKBIA, PPARGC1A, RARB, IL1B, PTP4A1, PLA2G4A, TLR4, RPS6KA6, NIT1, ADAM12, AGRP, ZNF451, CDKN1B, PDX1, CALB2, REST, CCL7

Column: 12957_2017_1244_MOESM2_ESM.xlsx-Down_gene-Unnamed_1
Caption: and compared the difference of transcription factors between up- and downregulated miRNAs (Additional file **2**)  TF list of miRNA targets. (XLSX 33 kb)
Genes (130): NOTCH1, JUND, EPAS1, NFYB, SMAD2, CEBPE, ZNF148, KLF6, STAT5B, HNF1B, NFATC1, ESR1, ETV4, HOXD3, PDX1, SP2, E2F6, AR, STAT1, HOXC8, SMAD4, BCL6, NR1H2, NR1H3, SP3, ETS2, NFYA, PAX6, RXRB, HBP1, MYB, NR2E1, ARNT, FLI1, SRF, PPARG, MITF, MYBL2, SMAD3, TCF7L2, MYOD1, LEF1, CEBPD, HIF1A, NFKB1, NR5A1, CEBPB, FOXM1, ATF6, USF1, ETS1, CEBPG, HNF4A, HOXA5, SP1, CREM, PGR, GATA4, MYC, YY1, FOXA2, EGR1, SMAD7, NOTCH2, ATF3, TCF7, FOS, RARB, HNF1A, OLIG1, CTNNB1, VDR, RXRA, RELA, PAX4, TEAD1, SREBF2, POU1F1, CDX1, E2F4, MAZ, USF2, PPARD, NFKB2, NR2F2, SMAD5, NFAM1, PAX3, PAX1, NOTCH3, NFATC2, REL, ATF2, STAT5A, ESR2, RBPJ, TFAP2A, FOXO4, PPARA, POU2F2, FOXO1, POU2F1, NFIC, GLI1, RARG, JUN, ATF4, GLI2, DLX5, NFE2L2, WT1, ERG, RARA, E2F1, STAT3, CEBPA, TBP, SPI1, TP73, ARX, FOXO3, FOSB, CREB1, ATF1, NOTCH4, SREBF1, SMAD1, ELK1, NFIA, TP53
